Paper: PMC9297641 (part 83 of 92)
Source: Rummagene, which extracts columns of genes from supplementary tables. Genes are given as human symbols even where the study used another organism, and not in the table's order.

Column: 12920_2022_1306_MOESM3_ESM.xlsx-GO_gene_sets_used_in_the_GSEA-Unnamed_339
Caption: Additional file 3. GO and KEGG gene sets used in the GSEA
Genes (218): STT3B, RELA, UCN, CACNA1E, PDE6H, TBC1D4, AASS, PCCA, ARHGAP19, TLR4, PARK7, TRAF5, BAX, TRAPPC1, OR1A1, ATAD3A, G6PC2, TNFSF4, HDAC9, KPTN, SLC25A12, DOC2B, HMGA2, GDF15, ELOVL6, KCNN4, CCL21, BRIP1, WNT2, RPL26, CALCA, CHUK, SPRR1B, AGTR2, TARBP2, SPECC1, ATAD3B, SMYD3, LMBRD1, PRDX2, WNK2, ZFYVE26, BTK, CASK, NUMB, SESN2, PPM1H, GAB2, HAP1, APTX, ADAM15, PLOD1, SMARCB1, ROCK1, MYOCD, LAMA2, VAV1, NF2, IMMP2L, MGAT2, FGD4, ACSS1, GABRD, SMARCA4, KLF11, CDKN2B, CD3E, TPT1, ASAH1, ST3GAL2, DNAL1, CLIC2, SCARB1, GPR55, COX7B, PLAG1, NR1H2, LFNG, ALKBH8, SEMA6D, TEK, AP3B1, FKBP14, C1S, RPS3A, LITAF, SLC6A13, ABCD3, NUP153, AXIN2, RPH3AL, TMEFF1, CAV3, SFI1, RPS6, YARS2, CD40LG, PKD2, UBE2B, MERTK, SMARCC1, IER3IP1, NXN, MEGF8, RHOA, HUWE1, IL2RB, STK11, SOS1, UCP2, PPP2R5D, CCL14, POLR1D, PTEN, WAS, SEMA7A, RP1L1, SLC16A12, CAMK2D, TRIP13, TFAP4, NPHP3, AIFM1, SPAST, ELOVL1, NTNG1, TASP1, HRK, ENC1, ATP6V1B2, STX1A, CNGB1, MMP2, TNKS, RAB11FIP4, SBDS, CDSN, DST, PEX6, THOC1, TP53BP2, IFT57, BCL2, RPS26, YWHAG, PNKP, IL27RA, SPACA1, PHOX2B, VCAM1, C3, ITPKC, SFRP1, TRIM5, SLC4A7, SLC18A2, C1QC, CDKL5, TRAK2, UBE3A, CNOT12, CA2, TSPO, CDK5R1, TLK1, NDUFS3, HK1, PIGT, CTNNB1, C19orf12, TGFB3, ARL6IP6, TPM1, SLC7A9, HPS5, NDUFS8, AP3D1, DDX18, HYAL2, DYNLT3, CALR, CCL13, CBFA2T3, RPS4Y1, RPGR, BCKDHA, ZFX, TCF20, CEP290, FGF3, CD81, SOX10, PHYH, SRF, LMOD3, HELLS, CCL4, SHH, SCTR, BECN1, SCO2, THAP7, TYMS, LATS1, UTRN, VKORC1, CNTNAP4, ITGA6, SMO, MMP1, ACTB, UXT, LRP8, MAP4K4, MUS81, MTMR2, CCRL2, CYBB

Column: 12920_2022_1306_MOESM3_ESM.xlsx-GO_gene_sets_used_in_the_GSEA-Unnamed_340
Caption: Additional file 3. GO and KEGG gene sets used in the GSEA
Genes (213): ABCD4, STXBP1, RAB3A, TGFB1, RET, KLHL15, SOX4, RPS27, TANC1, FANCL, BMP5, ELOVL1, SLC30A1, PIK3C2A, PINK1, MTFMT, OFD1, TFR2, CCL14, ROM1, CYSLTR2, VCAM1, BRCA1, PIGY, DOC2A, BUB1B, CD34, CYB561, VANGL2, NTN1, TRAF6, ADAMTSL2, RPL18, ERCC4, TCHP, ARHGEF5, FOXE3, C3AR1, DYNLT1, TMF1, SMARCB1, IMMP2L, ABCA1, RPL27, LACRT, TPR, PIK3R5, PHLDB2, CD3G, SNRPB, VAMP4, LEPR, TAF6, MYO9A, KIF23, LAMA3, SERPINH1, TESK1, PUS3, TGFBR1, SLC7A1, SHANK3, HELLS, IL11RA, CCL5, USP7, AP2M1, PIGT, TRIP10, CNOT6, TIMP4, NPFFR1, FGFRL1, TMEM67, MRPL43, ACTN2, TCOF1, YWHAH, TMEM108, WNT7A, SNIP1, FZD1, CXCL14, CAPN2, POLR1C, RBM8A, RNF40, PTEN, SRM, RUVBL1, TPD52, TRIP13, WNT5B, HTRA2, NF1, HSD17B6, NEK1, SMO, BAG5, TXN, MYCN, DNMT1, SESN2, CD58, CWF19L1, LPIN3, COL11A2, SLC6A9, SFRP2, RPS4X, AP3D1, RAB11A, CCL19, TP53RK, CUBN, PGAP1, NAV3, LZTFL1, DDX54, PDLIM7, TPM3, FKRP, VIP, CALM3, CD40, SNX4, CCM2, SRGAP3, TCF20, MCM4, SLC35D1, GALK1, ALG13, BCORL1, CDKL5, FKBP10, HDAC4, GATA4, RTN2, VEGFA, CD38, UPF3B, UGP2, TSC1, DYNC2H1, COL4A1, BAZ1B, LZTS2, SNRPN, SPRR2B, ATP6V1A, USH2A, CASP4, DMPK, RPS5, CAV1, MADD, ATPAF2, ECEL1, NUAK1, ANTXR1, PVR, CCND3, ZNF408, UMOD, YES1, PDE6B, POLR1A, PIAS1, MKKS, PPT1, PSMD6, UBE3A, RGN, MAFK, PEA15, PDCD5, CASP7, PNKD, FAT4, EBP, APLN, HIRA, OR1G1, MAPKAPK5, SPARC, VASP, PYGB, SHMT2, CCT3, TPRKB, HSD17B8, ZIC2, UBE2T, TNFSF10, PLOD1, WNT10A, RDX, NETO2, CCL23, TRADD, SOD1, XRCC4, SMARCC2, IRS2, TFPI, TPD52L1, STK11, ZNF703, ADIPOQ, RGS4, LRSAM1, RPS7

Column: 12920_2022_1306_MOESM3_ESM.xlsx-GO_gene_sets_used_in_the_GSEA-Unnamed_341
Caption: Additional file 3. GO and KEGG gene sets used in the GSEA
Genes (208): ALDH4A1, MAPK1, CYP27A1, RFWD3, VEGFA, YARS2, PBX1, TREX1, CALM1, RAB5B, SMARCD3, DOCK7, GSC, BSG, ACTB, TGFB1, STXBP1, ADAMTS10, NFIX, RAPSN, NT5C2, PER2, GATA5, CLTCL1, C5, BAZ1B, OXSR1, SMOC1, SLC39A13, AK2, TTC8, TLR2, TCF7L2, ETFDH, CD247, ZAP70, ARHGEF6, CCDC77, SLC25A11, SLC8A2, RABGAP1L, SUDS3, PIGH, ACSL4, CD74, RPL30, SMO, GDF3, DCHS1, VIP, BRIP1, SHH, CTSF, STK17B, ST3GAL4, RGS10, CDK10, SPIRE2, FZD6, SPRR2G, PPP1R14A, PLOD1, JAK1, RPS6KB1, TNF, RASA2, SOX15, DUSP16, CAV1, NUBPL, TPT1, PPP3CA, NR1H2, PEX19, TNIP2, SMN2, KEAP1, REPS1, CLDN1, SOX10, TESK1, WNT1, TNFSF18, NKAP, HYAL2, ATAD1, SHOC2, CLTC, ABCC6, TMEM11, TPM4, RGS4, RPS6, SVIL, KIAA0586, SLC6A4, BCLAF1, PIAS1, SMAD4, CDC42, TMEM107, PTEN, TSPO, HMGA2, TMPRSS13, H6PD, CLN5, COL2A1, STX11, ASAH1, IL6ST, CCDC47, CFI, WNT5B, ATG10, CXCL11, TGFB1I1, NR1D1, MTMR2, NAV2, NRP1, TERT, ATP6V1B2, HPS6, SLC30A2, PYGL, SEMA6B, CCL16, SLC25A19, TSC1, RPS9, LRP8, TK2, DHX16, GTPBP2, XBP1, UBE2D3, TSC2, CYFIP2, CAPN3, ZC3H12A, STK11, NPEPPS, PLAG1, PLOD2, ZFP36L1, PDYN, WNT7A, MKKS, SLC4A4, SYNGR1, CCT3, TLR1, RORA, TRIM21, CXCL14, SLC4A1, LZTR1, TRIT1, SPTBN2, FGF23, SCARB2, RPS4Y1, MRPS28, PIK3CA, MID1IP1, NPPA, IDUA, PDP2, CCL21, ABHD8, BID, NEXN, RAD50, SLC2A4, CDKL1, SYCP3, YWHAZ, SRY, RAC1, POLR1A, BNIP3, RAB11A, G6PC3, GABRD, CYP1B1, DEGS1, SNX3, SMARCD1, VCL, P2RY12, CHRNA7, TGM1, DGUOK, SLIT2, RAI1, HIP1R, NRIP1, MCEE, FAM111B, GATAD2B, TGFBR1, WDR19, CDC6, CD68, RPS27A, SNX4, CTBP1

Column: 12920_2022_1306_MOESM3_ESM.xlsx-GO_gene_sets_used_in_the_GSEA-Unnamed_342
Caption: Additional file 3. GO and KEGG gene sets used in the GSEA
Genes (210): SH3BP5, TGFA, SLC24A1, GNS, NIPBL, APTX, TGFBR1, HDAC3, PPM1D, DPF2, SOX4, RPS28, VPS33A, PHC3, MYOT, FREM2, C6, FLI1, TNFRSF1A, CP, KLF5, NRP1, ADAM19, MFAP5, FZD7, TK2, FKBP10, RPS17, TMEFF1, ST3GAL3, CAPN1, TPP1, TFAP4, KCNQ1, CD4, BMP7, ADAMTSL2, ESR2, MAPKAPK3, IQSEC1, AKAP1, SPRR3, SLC30A3, CACNA1A, RAF1, MAPRE2, TRPC6, PEA15, ENPP1, PIGC, BMF, RAB33A, SERTAD2, ARFGEF2, RAB2B, CD81, MYD88, SLC22A4, RPS10, SQSTM1, CDK5R1, EIF2B2, VANGL1, WDR1, SGPL1, BPGM, RPS6KA1, PRKRA, STAT1, C5AR1, DUOX1, SRC, MYO9A, NCOA1, PYGM, IDUA, SRY, PCGF5, ACAD11, TGFBR2, CXCL12, AKAP12, EIF2B5, SGPP1, NADK, RIPK1, MAN2B1, XBP1, YWHAB, SMARCE1, REV3L, GLS, TIMP1, SPINT1, SART1, IFT140, ASCC1, CDC73, MYADM, RFWD3, BSG, ABCC10, SEMA4A, MAP3K7, DEPDC5, TRIM32, ATP8A2, EXOC4, TAOK2, INPPL1, UTRN, CUL3, HADHA, PDGFD, DBF4B, RPS7, TLR2, UBE2T, NUMB, CD44, CNTNAP1, TRAF1, RREB1, PANK3, RPL27A, TUBB2A, BAG3, ATG5, SMARCD2, CHAF1B, IRS2, MADD, FASLG, CUL4B, NDUFS7, SLC5A5, YES1, GPT2, CCL23, ITSN1, DHCR24, CXCL11, TPT1, YWHAZ, ERCC4, GSC, NR1D1, CA4, CBFA2T3, ABCB11, CCL19, RAB6A, ECE1, HYOU1, SLC8A1, SH3BP5L, KIAA0586, KCNAB2, TRAPPC4, CDKN2B, UBE3A, TGFB1, BTG1, YY1, ZNF408, HMGCL, VEGFA, BRCA2, ZFP36L2, SYP, USP9X, TIMM8A, CSTB, FOXP3, GPC1, PIGY, WASL, BCAR3, RNF6, TAP1, RASA2, CD59, SYNJ1, HDAC10, RPS5, CACNB3, TRIM14, GDF5, WNT1, TSC1, CHST11, LDB2, SOD1, FANCM, SPP1, CASP8, HGS, MAFB, CDC20, POLR3A, NGLY1, RANBP2, GTF2I, PIK3R1, TLR3, PEX1, DYSF, SMO, RRAS, FANCA

Column: 12920_2022_1306_MOESM3_ESM.xlsx-GO_gene_sets_used_in_the_GSEA-Unnamed_343
Caption: Additional file 3. GO and KEGG gene sets used in the GSEA
Genes (206): SOX10, ZAP70, YWHAE, SEC63, SLC4A4, RPS26, ADIPOR2, CBR4, CHRM3, CDC20, TBX6, ULK2, S100A8, NDUFB11, SLC25A1, HPS4, VRK1, SCARF1, USP44, ABCC3, DUSP6, YY1, NDUFS7, RAP1A, B4GALT2, RAB27A, LRP8, KLF11, PARD6G, TMSB10, ZC3H12A, FZD5, HSP90B1, TWIST1, EBF3, SLC16A2, DPM1, OPCML, THBS1, COLEC11, TLR3, RAF1, DOCK8, CD44, GNPAT, RPS6KA5, SRF, CAPN3, ROM1, ARHGAP18, MAFB, ARHGAP25, RPS6KA3, CDT1, ERCC1, CRIPT, SETD1A, PBX1, SSTR2, S100A1, CD4, ESAM, SYT5, UBE2T, CHD7, MYH6, THADA, SMARCD3, PENK, C8G, SRI, DNAJA3, PTP4A1, AP3B2, APTX, VPS33A, IL10, STX1A, PPCS, VIL1, TGFBR3, ALDH1A2, TERT, HAO1, NR2E1, SMAD4, ST8SIA1, RPS29, RPS9, TMEM126A, SPRY4, SLC30A4, BUB1, DGKD, LRSAM1, ANAPC1, B3GAT3, CCL20, SLC8A3, FZD8, SRC, LRBA, FCGBP, SUMO1, HERC1, UNC93B1, RPS11, ARL6IP6, STXBP1, CD47, TUBG1, BIRC3, APOA1, RFWD3, PTPN1, PER2, TIMP2, WNT2, MKKS, FBXL4, CLOCK, MECP2, TRAF2, AHI1, ACTN4, EBP, SUCLG1, RAB18, AP3B1, ULK1, CD164, CTNNB1, ATP8B1, AP4E1, SLC2A3, NHERF1, SACS, SCPEP1, MCPH1, FANCG, WDR4, CDC23, RRM2B, TLR4, SMARCB1, KIF14, TSPO, RIPK2, PNPLA4, PARN, PDGFD, HOOK3, CDC42, PRPF8, NSD1, POLR3A, MAGED2, RANBP2, BCR, ROCK1, CLEC7A, RGS11, FCHSD1, SLC9A1, TRPV1, AURKA, TRRAP, GPR143, CXCL12, DLG3, TNFRSF1B, CBL, ACD, ABCG1, UBE2B, CNTN2, CDK5R1, NCOR1, TFDP1, GNPTAB, CUL4A, TAC3, COG6, BTAF1, STAT3, USP9Y, OSGEP, CTLA4, ONECUT2, SYNE1, RPS6, MAML1, ALG1, CAV2, CXCL11, DNAJC19, FZD7, GJB1, ROCK2, AP4M1, FARS2, PIGN, RPL28, HSD17B4, EOMES, DDR1

Column: 12920_2022_1306_MOESM3_ESM.xlsx-GO_gene_sets_used_in_the_GSEA-Unnamed_344
Caption: Additional file 3. GO and KEGG gene sets used in the GSEA
Genes (210): COL1A2, CD1C, B3GALNT2, ACAT1, SUCLA2, SLC25A4, RPS6KB1, TNIK, PARN, RPS3, SLC37A4, CDC25A, UBE2N, USP42, LMNB1, RPL24, RPS12, RHOT2, MRPL3, ACOX2, SIAH1, GCM2, WDR24, PPP1R9B, ZBTB16, LMAN2L, OFD1, MCTP1, CAV1, PLOD3, NEB, NPHS2, TRH, FZD5, WDR4, CACNB3, KCNK16, XPA, EIF4H, PIK3R2, RENBP, GJA10, ARSG, UBB, SLC10A7, SP1, KLF7, GMPPB, CD2AP, TIA1, DNAJC10, ZAP70, TSC2, STAT5A, RANBP2, IFT81, SHOC2, CD19, TFDP2, ADAM17, BMP2, CDKL5, IFT57, TIE1, PRPF31, COQ5, DYNLT1, PHF6, FANCG, RPUSD4, UAP1, RPL29, CDC16, LDLRAP1, PLAU, STAU1, CXCL12, TMF1, BMPR2, HLA-DPB1, DYRK3, MAPK8IP1, CSTB, CLDN1, MED12, NKAP, RPS24, CCNK, STAT1, GNAO1, BMP7, STXBP1, FAS, CNTN2, TMOD1, ARHGEF7, RBX1, SMARCAL1, SMARCE1, CLTC, SRF, RAB11A, PEA15, ITGB1BP1, POLE, SAMD9L, EDEM1, PEX1, CEACAM1, HS6ST1, UBE2T, NHERF4, ACADS, NUP88, BUB1B, SLC9A1, CALM2, GTPBP3, FADD, HOXD13, PARD6B, WDR45, SRC, CCNB1, DEPDC5, TNIP3, FXR2, TRIM14, RHBDF2, TYROBP, YWHAG, SH3TC2, TLR3, RPL26, PTEN, SSTR3, FANCA, TBC1D5, RHOA, ST14, RSPO2, PHKG2, ATP8B1, APLN, NOG, RPL22, SLC30A1, FZD9, ATP6V1E1, CCR2, SCO2, STK4, RAB9A, CACNA1D, CAPZA1, TLR4, CDH23, DHX57, ACTN1, IL21, FANCD2, CCL21, PRPF8, PTPN2, PNPT1, CASP3, UCP2, RAB5C, FZD6, ALOXE3, SAA1, CD48, TBCD, MDC1, MAP2K2, BLK, PHGDH, VIM, RIMS2, PACS1, SRP54, STAT6, COG1, EOMES, PINK1, GPR55, APOA1, VAMP2, GRHPR, RPS7, PMFBP1, IFT74, AXIN2, POR, RPS10, LPXN, WNT5B, ERCC6, TERT, CPT1C, SUMO1, RYR2, GRIN1, CXCR4, ARHGEF2, WNT7B, ARID1B, CAMLG, ABCB11, TRPM2

Column: 12920_2022_1306_MOESM3_ESM.xlsx-GO_gene_sets_used_in_the_GSEA-Unnamed_345
Caption: Additional file 3. GO and KEGG gene sets used in the GSEA
Genes (206): RREB1, TOP1, SDHB, SUPT7L, TESK1, CD1D, DYNLT1, ZFAND1, TSFM, GFOD1, GNPTAB, NOL3, TGIF1, GRAP2, CAPZA2, GALNS, BDNF, SUCLG2, CHMP4C, KCNN3, STXBP1, CDKN2A, SMARCA2, NAGLU, RPS27, DPM2, IFNG, USP48, FGF18, TAOK2, MED12, NAV3, TPM3, ACY1, TGFA, ADIPOQ, SNCA, VGLL4, TSG101, SMARCA4, ONECUT2, WNT11, BAG4, USP7, SNRPN, VKORC1, CD81, NEXN, CTNNAL1, FBXL4, TPM2, TERF1, CLIP1, GPR55, TNF, ATG4D, POMT2, DPM1, KALRN, SMO, FZD1, CA2, LETM1, BBS1, RPL31, COL23A1, JAM3, ZP3, MECP2, DCAKD, CLN3, CAT, NOTCH1, STAU1, SH2B1, MEGF8, SORT1, EMD, FIP1L1, YWHAE, ELOVL4, POMGNT1, ZNF703, FAM3A, THADA, TREX1, STK4, SLC2A4, SETDB1, KCNAB1, RPS13, FH, LDB2, GOLPH3, SLC12A2, FZD7, RIPK1, ARFGEF2, RAB11FIP4, CAV3, WNT2, PCBD2, ROM1, APLN, RARA, ATP6V1B1, TTN, ECE2, MS4A1, TLR5, CALR, TNFAIP3, TAF1, PTPN3, PLEKHG2, C1QA, SPHK1, VANGL1, STK3, FGFRL1, TAT, IL1RAPL1, SMS, KIF2B, CD59, PHF21A, TLR4, RAC1, VPS25, CDC7, GABRG2, TIMM22, FANCA, WAS, RPS9, CAPN3, HIP1R, CASQ1, PEX16, LRP8, KIFC2, DGCR2, RPS11, PEX3, AFG3L2, SLC39A8, YWHAH, NTNG1, MAP3K7, UCP3, SLC26A2, STK10, NGLY1, CREBBP, CCNB1, SPOP, ZNF408, UVRAG, CCL2, ICOS, CDKL5, CEACAM1, CACNG1, RBP1, BMP2, CCL23, UTRN, RNASEH1, SPTBN2, OBSCN, ZFP36L1, UMPS, BPGM, RPS6KB2, CEP152, CBLL1, CALM3, SPI1, UBP1, SOX7, CASK, ST14, HLA-DPB1, UNC5C, STAT5B, CXCR4, SLC39A14, MARCO, FGF17, FASLG, BRD3, UBB, MAD1L1, C9orf72, RIOK3, ARX, MMP1, CACNB3, CD58, UBE2B, TIAM1, C1QBP, CHCHD6, CDC25B, AGA, TSGA10

Column: 12920_2022_1306_MOESM3_ESM.xlsx-GO_gene_sets_used_in_the_GSEA-Unnamed_346
Caption: Additional file 3. GO and KEGG gene sets used in the GSEA
Genes (203): NR2E1, AP3B2, MLLT10, NTNG1, PACS1, NAV1, LAPTM5, TGFB1, IQCB1, RPS12, GJB3, VPS33A, SUCLG1, SLC29A3, NUAK1, PARG, PKHD1L1, PIGT, FBXO7, PTPN4, ATAD3A, CD19, TRIO, DOCK8, HGS, ATM, SULT1E1, PSAP, SLFN11, HLA-DQA1, DHDDS, THRAP3, RIPK1, CACNG1, ZC3H12A, FLI1, TTN, SOAT2, MRPL45, GNE, SKI, HERPUD1, IQGAP1, ZBTB16, SLC25A20, PER3, TIMELESS, ZMPSTE24, SMARCC1, CNBP, CAPZB, HAP1, RAC2, COL9A1, CSNK2A1, TERF2, DNAJB13, RYK, PARN, SH2D1A, TAF2, NUP107, PLAG1, RORA, GMFG, SCP2, ADAM23, FOXH1, RPS14, UMOD, SOX7, SEMA5A, TRIM8, STK4, WIPF1, CTCF, RNASEH2A, VCPIP1, KREMEN1, SLC27A4, SDHA, WNT9A, NUMB, COLEC11, VCAM1, RPL23, SDC1, FLII, ARID5B, RPS7, CCL25, SUPV3L1, MYOT, BTRC, SCT, PNKP, IRS4, LRFN4, ARSB, LMAN2L, LZTS2, IARS2, ITGB1BP1, SDC3, CDC25C, TACR3, LMX1B, NOTCH2, PEX3, CADPS, TGFB3, CAT, KLRC4, FKRP, RP1L1, PEX7, IL18RAP, TM9SF4, CDKL5, TOR1AIP1, DYRK1A, ERCC4, HYLS1, ADIPOR2, BRS3, MTMR2, TOR1A, SLC11A2, CD81, STAT1, RPS10, CFAP418, DNAI1, VASP, PIGB, MAP1LC3A, NR2C1, PHF21A, RABEP2, RAD21, RPL32, STK3, RPL27, AFF4, DEAF1, BMP2, ATXN1, FKBPL, MPPE1, GTF2E2, HNF4A, PER2, ERBB3, PLXND1, SOX15, FZD6, WNT3, JPH4, XPO4, CDKN1C, CD2, ROPN1L, SLC40A1, CASP9, KCNAB1, IL12A, PBX1, ANXA8L1, SLC15A2, SOD2, LRBA, ARHGAP12, CD22, TNF, YWHAZ, TCF20, S100A10, CDH23, ELOVL5, UVRAG, POR, UNC93B1, CASP3, UCHL1, SLC16A12, CAD, RNF135, RAB11FIP3, SRC, SKIL, CNKSR2, ZFP91, SERPINB6, PLEKHA1, OFD1, DUSP6, STRN, TMF1, PARP9, ATN1, PEX12, TMPRSS3, VAV2

Column: 12920_2022_1306_MOESM3_ESM.xlsx-GO_gene_sets_used_in_the_GSEA-Unnamed_347
Caption: Additional file 3. GO and KEGG gene sets used in the GSEA
Genes (203): MAFB, ACSL4, DPM1, PSRC1, SRI, CRB3, SLC30A5, ALG13, SOX4, SDHC, ADAM15, SETD3, RPS9, TMEM38A, KCNAB1, MBD2, CASP3, ADIPOQ, CXCL6, STRN, UMOD, CLIP2, MADCAM1, RIPK2, NAB2, STC1, TIMP2, FZD7, PIGY, SIM1, TK2, ASPSCR1, RAD21, TIAM1, CASP8, NR1H4, ACADVL, CYSLTR2, GPR137B, RHBDD1, ITGA2B, CACNA1B, THAP7, SCD5, HDAC10, TGFBR1, ZAP70, CNTN2, OPA3, CFTR, C19orf12, ZNF41, BCL2, PGLYRP1, TNFRSF1B, CDKL5, NPM1, KCNAB2, LRP1, GTF2E2, RPS13, FZD6, SLC43A1, TMSB4Y, TGFBR2, TRIM46, TFAP4, NCOR1, DNAJC6, EXOSC2, RAP1A, SPI1, LFNG, HIP1R, MAFK, RP1L1, ARID1B, NCOA4, HELLS, ELOVL4, PIK3R1, GFM1, CEP135, STAMBP, MED12, TJP2, IL2RA, USP30, MIF, BUB1, ITSN1, NRP1, BDNF, FANCD2, C1QB, VCAM1, ATAD3A, NUMB, FANCB, STK11, VEGFA, TNIP2, BID, CD74, PEX16, NOTCH2, COG1, TNNI2, SMOX, ZNRF3, DONSON, DNAJC19, ABCA4, SLC16A2, NR2F2, LAT2, RPS15, NTN1, CCDC47, SEMA5A, SCTR, TAF10, TACR1, PMS1, ARL3, SLC39A8, SLC5A6, BRSK1, IRS2, CCNF, PAPSS2, BAG3, UGP2, CDC27, DDX21, BMP2, RORC, HMGA2, RASGRP1, CA2, SPATA9, PDHA1, SLC25A1, EBF3, TAOK2, TNMD, SYNJ1, WNT7A, CRYGS, HSP90B1, CLEC6A, PSEN1, FADD, TCF20, PPM1D, TNR, RPS11, VDAC1, RAB18, CCR2, OGT, SORL1, AASDHPPT, SERPINE2, PABPN1, USP13, RP9, RIN3, COXFA4L3, ALDH6A1, SNX25, TNF, ELN, CD3D, SDCCAG8, XRCC2, FGF18, CALB1, GALT, KSR1, MERTK, XBP1, RPL34, BLK, STAT5B, FZD5, NAGLU, SVIL, FGF19, CCL21, SUCLA2, PTPN6, STARD8, BST2, ACSS1, MFSD8, PPP3CA, TTK, STK4, MS4A1, YIF1B, AP1G2, MRPS23

Column: 12920_2022_1306_MOESM3_ESM.xlsx-GO_gene_sets_used_in_the_GSEA-Unnamed_348
Caption: Additional file 3. GO and KEGG gene sets used in the GSEA
Genes (201): STRN, SPG21, LRFN3, MAPRE2, LRP5, ULBP3, ELOVL7, PIGR, TAP1, LINS1, HBA1, RECK, CACNA1A, CBL, GATAD2B, ZNF41, PLOD1, SNX16, RPS12, ARID1B, NKAP, HUWE1, WNT7B, HMBS, CDKL5, VCP, RPS10, SUOX, ZC3H12A, TPI1, ARHGAP24, KLHL7, FGF23, TKT, RASSF2, XRCC4, DENND1C, SULT1A2, DCTN5, CXCL11, PKD2L1, TP53, SLIT2, LEP, ABCC10, SEMA4A, MLC1, RPL35A, EGLN1, B3GALNT2, KL, KCNAB2, ACVR1, MST1, DGAT2, RPL18, PIGL, VEGFA, SH3PXD2B, RELA, UCN, CXCL12, TNFAIP3, MAD2L2, UBE2Z, SIL1, IFT81, FGF18, BAIAP3, HOMER3, NR2F2, RAP1B, NRP1, UBE3A, MEGF8, HELB, CDK5R1, EXOSC2, PPM1F, NDUFS7, SLC30A1, TCL1A, S100A6, VIL1, TMEM38A, SGCB, KLHL22, CALCA, TRPM2, BRIP1, RSAD2, F5, HOMER2, CASP8AP2, PARS2, ELN, CAPNS2, STC1, CD28, XPO1, ACSM3, SOX10, DTNBP1, BMF, CHD7, PLVAP, MRAS, SHH, ZBTB16, ESAM, BAZ1B, BMPR2, SH2D1A, CEP290, SLC19A1, UBE2A, STK4, CSNK2A1, RBX1, RRM2B, MYADM, SRF, UBE2T, CASQ1, CD151, CLN3, YWHAB, ADAM9, BRCA1, CROCC, GTF2E2, MBD2, PER2, C1QC, GNPTAB, TTN, LST1, CFLAR, NTN1, SPTLC1, PRLR, JAG1, NR1H4, CCNF, SOS1, RAB11A, PHLDB2, RREB1, BUB1, STK3, HPS6, PIK3R3, CD81, FOXH1, TACR3, ERCC1, PRKAR1A, RPE, NOTCH2, CCDC47, TOR1A, UNC119, AIRE, TIMP2, AGPAT2, MYH3, TBCD, HMGA2, RAE1, SLC26A6, CCL2, PIGY, PTPN7, MRPL43, ZNF207, DYNC1H1, GPR101, SELP, IFT54, ALDH4A1, SH2B1, FH, DHDDS, CDC42BPB, MAFA, MAP4K4, ITGB1BP1, SETDB2, TMPRSS3, TIAM1, VEGFB, BBS2, RPS20, TOP2B, RPS14, YWHAE, ALX3, RPS15A, IMMP2L, TNF, SMARCB1

Column: 12920_2022_1306_MOESM3_ESM.xlsx-GO_gene_sets_used_in_the_GSEA-Unnamed_349
Caption: Additional file 3. GO and KEGG gene sets used in the GSEA
Genes (195): TBX6, ELMO2, DUSP6, RAP2B, GSTO1, TBXA2R, TXK, CALM1, RPS13, P2RY12, BAALC, CACNA1B, WNT5B, STX1A, VIL1, MOAP1, MEGF10, TBXAS1, PIP, IQGAP1, CEP57, ZRANB3, TSSK6, DDHD1, DPF2, CDC42, SLC12A6, KLHL22, TEK, TRAK2, TAP1, AIRE, SPP1, MAPRE2, WWOX, FZD2, RSBN1, AQP10, RPS16, BCL10, UBE2L3, QRSL1, SREBF1, SOX10, IFT20, TUBA1A, LRRK1, NOG, USP44, DOCK5, GIT2, PHF21A, MIXL1, LARP7, UBE2A, SCN1B, ATG4C, SDCBP, TGIF1, WNT10B, XRCC4, STK11, EXOSC2, CASP10, DYNC2H1, C1QC, HUWE1, ADAMTSL2, LZTS2, MFN2, CAB39L, MAP4K4, UNC119, RPS11, CD34, NXN, RBKS, CD3E, VAMP8, SRY, AP3D1, OPN1MW, MYH3, BRSK2, GPR35, CASP3, YARS2, YWHAE, PNPT1, TRIM71, BUB1B, KALRN, ACADSB, TRIO, FAT4, PTEN, AIP, ZP3, RIC3, SCARB2, NR2E1, GUSB, RPS29, PRPF8, COX4I2, TNP1, SLC22A1, CACNA1D, RPS24, SPRY4, SMARCA4, ATP6V1F, LATS1, ARHGAP18, MMAB, TPR, WFS1, CEP290, UMPS, CUBN, MAP2K4, CAV1, TUBB3, TNFRSF1A, SULT1A1, DAG1, TARBP2, RAD21, HIC1, MAX, CUL3, ACTN4, WNK1, WNT7A, EXTL3, SLC39A7, NKAP, CDKN2B, ARF1, GYPC, MRPL44, PANK2, NRP1, TP53, SDHC, PTPN9, NDUFS3, SH3PXD2A, EBPL, ZFYVE26, SHANK3, BTK, PIGT, CITED2, SFRP1, TMEM79, ARL3, ACTN2, STK4, UCP2, NOS3, CDK5R1, EIF2B1, PEX6, TNFRSF1B, TFDP1, MID1, CCNA2, CSPP1, CNTNAP2, GLI3, ADAMTS4, RPS15, GRAP2, SLC6A6, KLF1, DMXL2, ARHGEF6, IFT81, POPDC1, CD99L2, CCNB1, VPS33A, RELB, IL2RA, SCD, BTD, OXSR1, RPL37, TIAM1, SPARC, SLC30A5, CXCL5, AP2M1, SOCS5

Column: 12920_2022_1306_MOESM3_ESM.xlsx-GO_gene_sets_used_in_the_GSEA-Unnamed_350
Caption: Additional file 3. GO and KEGG gene sets used in the GSEA
Genes (191): ASCC2, TSN, COG5, AKAP1, TDRD3, CSF1R, RNASE2, TRPC5, PLA2G6, ACP5, SLC6A9, DDI2, PTPN11, CD3G, ADAM17, MASTL, ACSL4, CCNB1, CALM1, SPSB3, RUFY1, JAM3, RAF1, BRIP1, VAMP4, ROCK2, C3AR1, SLC22A5, SULT2B1, CLEC7A, C4A, NUP107, PPP1R3F, IFT20, TDRD9, ZC3H12A, FRG1, TRIM2, GNS, MAP3K7, ATP6V0E1, COL6A2, INPPL1, SRPK1, CEACAM1, NRP1, CACNA1E, RPS12, CD1D, ULBP1, CDH1, PEX19, BTRC, CAT, LRPPRC, WNT7B, PABPN1, ATP6V1E1, WDR1, LUZP1, PGAP1, CUL3, SP1, NAPSA, HMBS, SLC26A6, PEX10, VPS13B, SOAT1, TALDO1, TMEM107, FGA, MRC2, TPR, CDK5RAP3, RPL37A, SLC35A2, TNFRSF1B, CNKSR2, TCOF1, CROCC, IL1RN, CCM2, ARHGAP25, PIGO, AFF4, ATG5, PEX14, CDKL5, NR1H2, PITPNA, TGFB1, TOP2A, CAV2, LRRTM4, SGTA, TYK2, RPS17, YWHAG, GUCA1B, COG2, TFDP2, DNAJA3, RPL35, CXCL12, KIF2B, CDK5R1, PPP1R1B, FLI1, MAP7, ADAMTS1, AXIN1, BUB1, CACNA1D, SRY, PAPSS2, COL11A2, CCDC51, NDUFB3, TTLL7, SFRP2, POLR1D, ACTB, SUCLG2, TBP, SULT1A3, CHST8, TRIP13, PHACTR2, NUMBL, DGKZ, EFTUD2, CA2, EHHADH, FLII, IFT140, PKHD1, TSFM, ERCC4, LMNB2, CAMTA1, BMPR1A, CCNA1, IQSEC2, WAS, FSD1, FIGNL1, PMPCB, RPS15A, TIPE2, SLC4A1, SLC6A13, PIGA, RPS14, WNT11, PIGM, IQGAP1, GPR35, SUPV3L1, MYADM, SGCE, SLC25A14, MUC16, MAPK10, PICK1, MAN2B1, CNNM2, TNR, UBE3A, ATP6V1B2, ZNF341, CAV1, POPDC1, SDC2, HLA-DPB1, MGAT2, LIG4, COG1, TRAPPC4, MTM1, ALKBH4, SPINT1, SORBS2, TBX19, STAT1, TERT, TBX15, ATG4D, KLHL7, NAPB, REV3L

Column: 12920_2022_1306_MOESM3_ESM.xlsx-GO_gene_sets_used_in_the_GSEA-Unnamed_351
Caption: Additional file 3. GO and KEGG gene sets used in the GSEA
Genes (187): PAX1, TRPC5, RPL31, FZD5, SORD, CALR, GDF15, BST2, CDT1, KIAA0586, CDC42, PKHD1, SLC30A1, C3, RHOA, CD4, CDC34, LPXN, TLR4, CLIC3, RPS15, COX8A, MTMR2, USP7, MTX2, NDST4, RAD51C, TCF3, TRPC6, PHYH, TP53, CCKAR, HIC1, HDAC4, SLC9A1, PRR7, YWHAZ, RECK, SRY, PPP2R5D, TNFSF18, CACNB3, TYRO3, WARS2, STAT3, SHH, PEX1, VDR, ZC3H12A, RPS13, NDUFS1, TSC1, RUFY1, SLC4A2, CENPF, PTEN, FZD3, RTTN, ACP5, VPS25, TBX18, SOCS1, TTK, RPS3, RPAIN, ARID1B, TAGLN, VIP, GNPTAB, NDUFV1, TBCE, BMP6, NPEPPS, SRC, RAB18, PINK1, CFLAR, ITGB1BP1, TCF4, OFD1, SPRY4, TLK2, HIF3A, CACNA1E, TAF15, TRHR, CDK5R1, SPN, BCORL1, RAD21, WT1, SEMA7A, SCP2, TRAF7, AP3D1, SLC25A12, TINF2, TGFB3, DOCK8, CAV1, CELSR1, ACAD8, ALKBH5, SMARCB1, CD1A, CXCL12, PLAG1, MAT2A, KATNAL1, CUBN, PLCB2, TBL1X, FOXE1, XPA, TLE6, CUL5, CCNB1, FBLN5, BMPR2, NDUFS7, DISP1, CAV3, RNASE3, DDOST, IKBKG, SULT2B1, SSRP1, PPP2R3C, SLC9A7, CDKN1C, MYO1G, PLCB3, CD36, RASA2, GPC4, YWHAH, KIF3B, YWHAE, SUCLG1, KNTC1, CBR4, ARSB, ELMO2, GIPC1, BCL10, USP2, CD276, PRC1, ROCK2, NDEL1, TMSB10, CLSTN2, MBTPS1, FOXP3, RPS18, RPS16, FANCB, NUP88, MDM4, REEP6, SLC25A14, SETDB2, NPPA, PIK3R1, DYNC2H1, CUL1, TAL1, IL33, PRKACA, ACTL6B, RPL38, WNT11, TFAP4, ZFYVE19, TGFB1, HOXB1, LRP8, AIFM1, G6PC2, USP38, DGKE, CPEB4, FKBP14, PEX3, RAC1, GPR101, LZTR1

Column: 12920_2022_1306_MOESM3_ESM.xlsx-GO_gene_sets_used_in_the_GSEA-Unnamed_352
Caption: Additional file 3. GO and KEGG gene sets used in the GSEA
Genes (192): SI, SRD5A1, OSTM1, CHAF1B, SDC3, RASSF2, SLC8A2, TBX22, KLHL22, KCNK5, CCNC, IRS2, UBE3B, TDG, USP32, KIAA0586, SLC7A7, ROCK1, XRCC5, TSFM, XRCC4, CRELD1, TRAPPC4, TRIM5, BMP7, TRIM8, HBB, CAPZA1, OR51E2, PAX8, PDLIM1, CUL3, CREB3L2, TSPAN7, ATP6V0A2, CACNB3, CD5, TRIO, ACTN2, SFRP1, UAP1, CCR2, USP8, PPT1, TCF7, ABCA1, DGKD, EEF1A2, PGM3, SLC25A27, TWIST1, VPS4B, PPP1R3E, RECQL5, CDS2, TRAF6, PIGN, CAMKK1, FBXO31, RPS15A, RAB18, CLCN7, PIGO, RPS20, ADNP, CYP2W1, NTNG1, HDAC4, SGCB, ZNRF3, CYP4F12, EFTUD2, XRCC2, WT1, PEX7, PIGM, HIRA, NR2F2, UBE3A, TPSAB1, MLX, PHOX2B, TGFBR1, RPS19, CD276, RP9, SRF, RDH5, GPHRA, KLF5, VRK1, SLC12A6, RPS14, DMPK, KCNK9, ARX, TRPV1, ARHGEF10, LIN7B, KIFC2, TUBG1, CALM3, PIK3R3, DHH, NUP133, AP3D1, USP46, PTPN11, CDK5R2, MTA1, ALG12, GPSM3, PTPN12, LY6G6C, ABCC9, NUDT16L1, AIM2, RPS17, TBX6, DVL3, INPPL1, RAD21, CCM2, MMP1, RPL39, DNAL4, CALM2, CAMK1, TSC1, RAB33B, CACNA2D4, ITGB1BP1, ACVR1, SNX4, PRR7, USP14, CAMK2G, ZNF335, CD36, FOXH1, PKP4, NDFIP1, ADAM17, WNT7A, ATG12, MAB21L1, TMEM67, HTRA2, ELN, C5AR1, SLIT2, BLK, ACP5, SRR, CD40LG, PROK2, APOL1, KSR1, SLC44A4, BAZ1B, CD38, TSNAX, RREB1, ALMS1, MYOT, PIGZ, LEPR, BRCA2, CIDEC, STAT5B, YWHAZ, SLC25A20, WNK1, PRDX1, WNT3, BAG4, TRPC6, NR1H4, GP6, PIGB, SEMA5A, CYP27A1, SLC30A2, ARMC2, RSPO3, AKT1S1, ZNF687, CRX, TTLL7, SUCLA2, CLIC5, TFDP1

Column: 12920_2022_1306_MOESM3_ESM.xlsx-GO_gene_sets_used_in_the_GSEA-Unnamed_353
Caption: Additional file 3. GO and KEGG gene sets used in the GSEA
Genes (189): AURKA, IFNGR1, GPR68, TGFB1, PSMF1, ADAMTSL2, TGFB3, ITPKC, GNE, TDG, NMT2, DDX23, MCCC2, CCND2, RPS18, CD6, WDR4, TFEB, ARMC5, RALGPS1, CDT1, DYNLL1, SNTA1, RARB, SLC9A6, MYLK2, GNA11, MMP2, CCNT1, GNAS, COLEC11, TYMS, UCN, S100A8, LY6G5C, HSD17B3, NNT, MTA1, C4BPA, SH2B1, YY1AP1, YWHAB, HORMAD1, GNAT1, BTG1, ZNF408, XBP1, CTCF, CLN3, PEX11G, AFAP1L2, BAG4, PTTG1IP, TINF2, PAK3, CACNG1, RIN3, LHX4, AP3B1, CCR2, TIMM8A, CDA, FZD5, RANBP17, IPPK, PHLDB2, SLC6A9, MAN2B1, SHB, AP3D1, PPOX, TRPC5, YME1L1, SLC9A7, SLC8A1, TFDP2, ITGA7, DHRS3, NADK, TEAD2, SLC25A1, TCF7L2, CLCNKB, KIF15, CD38, NCOA3, RPL41, SLC40A1, CTDP1, PEX19, C3, CSPP1, NF1, TMEM79, RPS15, GTF2E2, FOXJ1, BRCA1, TAF10, LRSAM1, FLCN, PRDM5, SLC30A3, MASTL, RAB3D, CD1C, SDHA, ELOVL4, SFRP2, RPGR, DYSF, EVC2, ABCA4, YY1, CCDC28B, SSPN, VRK2, CALM3, CNDP1, BRCA2, NXN, ADIPOQ, SNX3, NCK2, MEGF10, STK36, NDFIP1, FKRP, DOCK7, PDCD5, SLC7A6, CFB, TMEM67, HELLS, VPS4B, LAMB3, STK4, THBS1, AKT2, PNPT1, IRS2, ARID1A, CALR, PEX12, UBE2D1, SLC13A5, ADNP, MICAL1, DHX16, CTSK, APTX, POLR1C, RPS16, PTPN13, TUBA1A, OSGEP, CPZ, BAG3, SEMA3F, ZIC2, PDXK, VASP, RPS20, SURF1, TRPM2, SPHK1, TCF20, RAD54L, TBX3, LETM1, GATA2, PNOC, TMEM11, KCNH6, SYN2, USP18, CASK, SH3GL1, DHDDS, NRXN2, EBF3, FOXP3, CCNB1, MTSS1, ELAC2, PEX16, SMPD1, WNT10B, MADD

Column: 12920_2022_1306_MOESM3_ESM.xlsx-GO_gene_sets_used_in_the_GSEA-Unnamed_354
Caption: Additional file 3. GO and KEGG gene sets used in the GSEA
Genes (191): SCARB1, UBE2A, WT1, CACNA1A, NDUFS8, TRPC6, LRRCC1, BCORL1, PICALM, KCNN4, GMPPA, SHC1, MTMR4, TRIP13, PDPR, CHD8, CD7, HPS6, CD151, USP30, PLCG2, UBA52, CALR, CAPZA2, USP9X, YWHAE, PINK1, SLC8A3, SOD1, ZFYVE19, PSRC1, SNCA, CD19, TIAM1, OR4F29, SLIT2, FANCG, RPS17, MED25, WNK3, BCL2, RPS15A, PRRG4, CAMK4, RPS21, MCM8, MAP6D1, SHH, UNC119, STRN, RAB18, ZNF205, SH3TC2, BMP6, RPL36A, DHTKD1, SLC12A6, NOTCH2, TSC1, GFRA4, SFI1, MFSD8, SPAG9, KCNH6, LETM1, BAG4, WEE1, FLAD1, RPS19, TGFB1, NFS1, AMN, PARN, ADSL, CAV1, SLC13A2, BFSP2, ACOT1, NMNAT1, RPS26, PRSS12, LZTR1, RNF135, RIMS2, LMBR1, RPL14, TIMP2, SUPT4H1, STEEP1, UBE2E1, KCNAB2, CRLF1, TOR1A, RSPO3, RPL18, SREBF1, USH2A, ZMYND11, FLNB, BARX2, FLII, ZFX, KCNAB1, RPL35, CDKN2C, COL1A1, NR1D1, LZTS2, GMFG, ZGPAT, TBX3, FXR1, GOSR2, RAB11A, COG6, SMC3, SKI, PRRT1, CEACAM1, NKD1, PEA15, CNTNAP1, PARS2, NTN1, TRPV1, KALRN, SLC25A14, IL33, MYCBPAP, TERF1, JAG1, DOT1L, CDK5R2, STARD8, CD38, TK1, NOG, TP53, SLC12A5, GNAO1, ORMDL3, MAP2K2, MAN2B1, NRIP1, TCF7L2, TASP1, USP46, HEXA, TSC2, C4BPB, CD40, PEX1, TERT, TAS2R5, PPOX, ABCC6, GNS, CACNA1B, SLC30A4, VCL, CHMP2B, MID1, GPR35, TBX6, AKR7A2, VAMP8, HIC1, CXCR4, ST3GAL2, TMEM67, IL17RC, TNFSF10, BRCA2, FZD3, MTM1, CKAP5, ABCC12, TCF15, MIS12, UNG, SSTR2, PTPN14, S100A9, NDUFB11, SLC7A5, CCNT2, COQ10A, ATG5, KEAP1, DKC1, BAP1

Column: 12920_2022_1306_MOESM3_ESM.xlsx-GO_gene_sets_used_in_the_GSEA-Unnamed_355
Caption: Additional file 3. GO and KEGG gene sets used in the GSEA
Genes (188): AIFM1, STARD13, ALMS1, SHH, DHRS3, KIF23, SSTR2, OR51E2, KL, FXR1, DONSON, HINT2, USP42, IQCB1, DES, MDM4, UBB, MMP1, APC, WDR4, MCM4, WFS1, CCNB2, UBE2V2, PRRG3, CCL5, IL12A, TK2, CCND3, PITPNM1, UBE2T, SPRY4, TFAP2A, HERPUD1, RIPK2, TCF15, VIPR1, TASP1, RPS23, ACD, S100A11, UBE2E2, LDHA, TRAPPC6A, BAP1, YWHAH, CD8A, GCC2, STEEP1, CD47, SFI1, ALDH8A1, MAN2B1, EDNRB, PROK2, NKD1, GHSR, SSTR3, DOCK8, ETV6, ARHGAP18, AFF4, YWHAG, TACC1, MAP4K3, VEGFA, EOMES, CANT1, TPD52L1, PMM2, GNG8, BRSK1, TSG101, SLC25A23, IDUA, SYP, COASY, ACTN4, BNIP3, VPS33A, UTRN, LZTFL1, BBS9, SPOCK2, CPT2, ACTN2, EIF2B1, RPLP0, GCM1, ZNF622, RPL31, TGFBR1, SEMA5B, CHSY1, TGDS, CALCR, MVP, CNGB1, CAPZB, NMI, PMPCB, TWIST1, COX15, OSGEP, YARS2, BRSK2, DNAJA3, ERCC8, SOD2, SEMA4A, SLC7A5, YES1, NCOA1, CACNA1D, DAP3, FBF1, ESAM, SMO, LMOD3, SLC9A1, SLC12A6, CUL4B, MICAL1, CDH23, COX7B, OXR1, NDUFS2, ATP6V0D1, TNF, ZP3, SLC16A3, NPM1, COG5, RIPK1, SLC38A1, TLE6, POF1B, CSPP1, LAMA3, SUPT6H, PLXND1, WDR1, ARID1B, GMNN, MAPK8IP3, TLN1, PTPRA, C5AR1, RPS16, PPOX, ECM1, NUMB, SCARF1, NDUFA9, WDR45, PSMB4, PSAT1, RHBDF2, GBE1, RFT1, MRAS, BECN1, RPS18, CDK5, CAPN2, RPS20, TERF2, TTC12, SLC8A2, WNK2, FZD5, SRD5A2, PINK1, CANX, SPPL2A, TGFB1, DIXDC1, DPF2, POLR3A, DERL3, TFR2, ST3GAL4, P2RY12, GMFG, CDKL5, GRWD1, ARHGAP11A, ROCK2

Column: 12920_2022_1306_MOESM3_ESM.xlsx-GO_gene_sets_used_in_the_GSEA-Unnamed_356
Caption: Additional file 3. GO and KEGG gene sets used in the GSEA
Genes (186): ELOVL4, NRP1, YWHAH, CHD1L, RSAD2, NR1D1, ROBO3, CCBE1, TEAD2, ELOVL1, TANC1, IKBKG, NIPA2, PIGG, NFIX, PRSS12, MAP3K6, BCKDHB, TSEN34, IFIH1, LOC102724197, TNFAIP3, CDH1, TLR4, NDEL1, PNPO, TGFB1I1, PSAT1, SEMA5A, FZD6, EIF2B5, RPS24, SULT2B1, SOD1, RPS19, GNS, LMO4, UBE2T, GPC4, PEX3, SLC25A12, KLHL15, SH2B1, ARHGEF11, CALM1, ALMS1, ZFAND1, TGFBR2, USP8, PIGV, BTG1, MDH2, ACTN2, EIF2S3, SLC8A1, LRIG2, FZD9, WNT3, ERBB4, TMEM109, EDEM1, SLC25A23, RBM15, CCNE1, TFEB, GALNT2, LRP8, TNFSF4, VAMP8, SRP54, SNRPB, PDGFRA, ZFP36, RPS17, TRIP4, FAT4, ARHGEF2, PAX8, SSTR3, TXNDC2, CACNA1E, USP53, SLC11A1, CDC14B, SLC1A2, RTTN, MTG1, PPP1R9B, ELN, ADIPOQ, TERT, NOG, HIRA, LYZ, TPR, CD1D, PLEKHG2, ARID1A, UBC, PDHX, CD8B, TMSB4X, CLTCL1, PEX12, EEF1A2, RAC1, MRPL49, CPAP, MAT2A, HOMER2, BANF1, LBX2, KIF15, PIK3R1, RBM20, NFIB, FZD7, MCM5, RREB1, RPS21, ZDHHC9, TLR2, SMO, ALDH3A2, SEMA4A, SPATA20, ZNF516, DISP1, TK1, PHF6, SLC12A2, S100A12, TNFRSF13B, YWHAE, TCF4, FANCL, SAMD9, UBE3A, VPS4B, ZAP70, FOXP3, PDLIM7, CAMK4, ROM1, CCL19, AIFM1, SV2A, NPEPPS, CD59, SPIRE2, NHERF1, MRAS, RPLP1, ST3GAL4, PTPRC, NOS1, L3MBTL2, TUBGCP6, TAF1, DPM3, IRS2, CELSR1, CAMK2B, USP6, TGFB1, RNF185, HM13, PLEKHM1, CAPN3, STAT1, SLC6A4, FOSL1, SLC39A4, RIPK2, SCYL1, PDCL3, SUPV3L1, SRC, DDR1, CLTC, GUCA1C, CAMTA1, HADHA, WEE1, UBE2A, ARX
